Source: Rummagene, which extracts columns of genes from supplementary tables. Genes are given as human symbols even where the study used another organism, and not in the table's order.

Genes (40): ACKR1, ADCYAP1R1, ADGRE5, ADGRG1, ADRB2, AGTR1, APLNR, CCKAR, CCKBR, CELSR1, CELSR3, CHRM2, CXCR2, CXCR4, F2R, F2RL1, F2RL2, FPR3, FZD2, GPER1, GPR160, GPR27, GPR35, GPRC5A, GRIK3, HPGD, LGR5, LPAR1, MLNR, MRGPRF, NPSR1, NPY, OR2I1, P2RY14, P2RY6, PDGFRB, PTGDR2, SUCNR1, TACR2, VIPR2
Column: cm9-139-065.nxml-Table_1-Type_of_genes

Genes (14): ADGRF4, ADRB3, APLNR, CALCR, CXCR4, ELOVL4, FZD2, GALR1, GPR15, GPR4, LGR6, LPAR2, NPR3, TACR1
Column: cm9-139-065.nxml-Table_2-Genes

Paper: PMC12768100
